Source: Rummagene, which extracts columns of genes from supplementary tables. Genes are given as human symbols even where the study used another organism, and not in the table's order.

Genes (13): AADAT ABO CAPZB DIO1 FOXE1 IGFBP2 LHX3 MAF MBIP NR3C2 PDE10A PDE8B VEGFA
Column: ncomms6681.nxml--Gene
Caption: SNPs at 4 loci for FT4 (N=13,651) of which 3 have been identified previously (**Table 1**)  Independent SNPs with MAF≥1% associated with serum TSH and FT4 levels in the overall meta-analysisTSHCAPZBIGFBP2SYN2NR3C2PDE8BVEGFAPDE10AFOXE1ABOMBIPMAFFT4DIO1AADATLHX3B4GALT6

Paper: PMC4366514
